Gene lists read by software from the paper's tables and supplementary files (Rummagene). Names were converted to human gene symbols, whatever the organism studied; row order is not kept.

Genes (14): APOBEC3A, CXCL10, EBI3, GAPDH, MX2, NFKB1, SOCS1, SOCS3, STAT1, STAT3, TLR2, TLR3, TLR7, TNFSF13B
Column: pntd.0013366.s001.xlsx-Primer_list-Primers_List

Paper: PMC12425314
